Paper: PMC12016968
Gene lists read by software from the paper's tables and supplementary files (Rummagene). Names were converted to human gene symbols, whatever the organism studied; row order is not kept.

Column: TBED2024-1018317.nxml-Table_1-Prime_name
Genes (8): ATP5PF CD1A CD1C CD1D F2 F3 F5 F7
